Source: Rummagene, which extracts columns of genes from supplementary tables. Genes are given as human symbols even where the study used another organism, and not in the table's order.

Genes (6): HTT CD19 CD14 FUT4 SCD GYPA
Column: 41467_2022_34493_MOESM3_ESM.xlsx-Supplementary_Figure_16-Supplementary_Figure_16

Paper: PMC9636226
